Paper: PMC10845921
Source: Rummagene, which extracts columns of genes from supplementary tables. Genes are given as human symbols even where the study used another organism, and not in the table's order.

Column: main.nxml-Table_3-Unnamed_0
Genes (26): MYC, STAT5A, RUNX3, ERG, STAT1, TFEC, HLTF, BCL3, TFDP1, HOXA9, TGIF1, PBX1, ETS1, FOS, TCF7L2, PHTF1, SOX4, MAFF, GATA2, STAT5B, TAL1, TCF4, ELK3, ZBTB8A, TADA3, MYB

Column: main.nxml-Table_4-Unnamed_0
Genes (33): AKT3, CTNND1, CD36, CSF3R, ITGB1, RHOH, ACTB, CD226, PTPN6, IGF1R, TCF7L2, TFRC, IL1B, VCL, RASSF5, ITGA2B, ACTN1, PRKCB, ALCAM, NECTIN2, PIK3R1, VASP, CD9, CD40LG, CD55, TGFBR2, CFL1, SSX2IP, THBS1, PIK3CB, MYL12A, SELL, CD34

Column: mmc1.pdf-2-Unnamed_1
Genes (7): FUT1, CD109, IGF2R, AFF1, CEBPA, DUSP5, MYB

Column: mmc1.pdf-2-Unnamed_2
Genes (7): MLLT3, CCDC88B, CD63, MYC, NOTCH1, IL6R, ADA

Column: mmc1.pdf-2-Unnamed_3
Genes (7): CSF2RB, FLI1, JCHAIN, FOXO3, HBB, AVP, NOTCH2

Column: mmc1.pdf-2-Unnamed_4
Genes (7): ANXA3, FLT3, ELANE, IL6ST, KIT, GATA1, HES1

Column: mmc1.pdf-2-Unnamed_6
Genes (5): CEBPA, DNTT, MPO, IGLL1, DLK1

Column: mmc2.xlsx-CD34pos_top50-Table_S4_The_differential_expressed_genes_DEGs_list_for_18LinnegCD34posCD133pos_and_18LinnegCD34negCD133pos_HSCs_related_to_Figure_5_and_Table_3
Genes (41): PLCB1, CRHBP, GPR174, RCSD1, SEMA6A, CD52, TCF7L2, CYTH4, TNS3, PLAAT4, C1QTNF4, HOPX, KLF2, ETS1, CSF3R, APOL3, RNF125, SPINK2, NPDC1, LTB, BEX1, IFITM3, HES1, SULT1C4, ARHGAP25, NHERF1, PBXIP1, DUSP6, MZB1, BAALC, HLF, NOTCH1, ACY3, MDK, AVP, ZFP36L2, ATP9A, RBPMS, LDLR, PROM1, CD34

Column: mmc2.xlsx-CD34pos_top50-Unnamed_1
Genes (42): LDLR, NHERF1, C1QTNF4, SULT1C4, CRHBP, DUSP6, PROM1, IFITM3, NPDC1, CD52, RBPMS, BAALC, NBL1, KLF2, CD34, RNF125, TNS3, LTB, ACY3, HOPX, MZB1, RCSD1, TCF7L2, AVP, ATP9A, BEX1, CYTH4, APOL3, ETS1, GPR174, PBXIP1, HES1, HLF, SEMA6A, ZFP36L2, MDK, NOTCH1, CSF3R, PLCB1, ARHGAP25, SPINK2, PLAAT4

Column: mmc2.xlsx-CD34postop500-Table_S4_The_differential_expressed_genes_DEGs_list_for_18LinnegCD34posCD133pos_and_18LinnegCD34negCD133pos_HSCs_related_to_Figure_5_and_Table_3
Genes (438): VAMP5, GYPC, INTS6, EGR1, CSK, BAALC, SYNGR1, JUND, ARID1B, AVP, NRIP1, BIRC2, MLH3, RFX1, ARMH1, CHST11, CDKN1A, SPTBN1, QPRT, ZNF3, TNIP1, FAM111A, CD82, RBPMS, PCNX1, JAK3, FKBP1A, DUSP10, FRMD4B, LAMP2, ZEB1, CEP135, GAB2, ZMIZ1, CCM2, ABCC1, ZNF667, IFITM3, RFLNB, ARHGAP9, ZHX2, SPINK2, ADGRG1, B3GNT5, CTBP2, ELK3, BTD, JUP, SLC43A3, ATOSA, PRKCH, TTN, KPNA5, CERK, NFKBIE, TSC22D3, GKAP1, NFKB1, ARL14EP, IFITM2, DTX3L, SLC38A1, AGPAT2, TNFRSF1A, CALCOCO2, DIPK1B, CREB5, RERE, VGLL4, OXR1, GAPT, ZNF805, SPNS3, ARRDC2, GRINA, ATP11A, ATP8B4, RASGEF1B, IGF2BP2, NPR3, NFIC, LYSMD2, HES1, TBCC, HIVEP2, ZNRF1, ETS1, CLK1, STAT1, NOL4L, KLHL24, PPP2R5C, RCSD1, DNMT3A, HEBP2, SREBF2, IDS, KAT6A, NPDC1, MTMR6, CCNL1, CDADC1, CD52, SNX10, SULT1C4, CD109, EIF4A2, CEBPB, PROM1, TGIF2, DUSP6, NFKB2, ANTXR2, LRBA, GNB4, TGFBR1, TRIM24, TGFBRAP1, TARBP1, ABHD17B, TRIO, CCDC171, FHL1, EGFL7, RELL1, KMT2A, NFKBID, CRHBP, CEP85L, TNS3, ADNP2, CSRNP1, MCTP1, ACSF3, FOSB, KLF10, LTB, SSBP4, IRGQ, WDR48, SQLE, ZBTB8A, GRAMD1A, ADGRE5, SOX4, PRXL2C, GABPB1, CLEC2B, ATN1, MAP3K3, MLF1, TLE4, BRF1, TNFAIP2, IRF1, ITM2A, CASP4, SLC35E1, SSBP2, ACAP1, ZNF827, MAP4K2, TIFA, BEX2, TOX, TGFBR2, TAOK3, PLEKHO1, TMEM205, MIDN, CD81, GPR174, PARP14, IDI1, SELL, KCNAB2, GMFG, HHEX, SCARB2, CRIM1, ZFP36L2, STRBP, RSBN1L, MPHOSPH6, ATG16L2, TNRC18, RAB37, ATXN1, ZNF652, CD48, SLC1A4, TRPS1, CFAP20, PIM3, H2BC21, ZNF8, SUN1, NINJ1, AGPAT4, MSI2, PLAAT4, TNK2, WASHC4, CSPP1, MLLT3, CARD19, HOPX, RAB33A, SACS, ITM2C, CAMK1D, RAB27A, UTRN, RABAC1, CD99, NOTCH1, SGIP1, TIPARP, RNF125, PAWR, S1PR4, RNF213, NIN, ZNF445, PHF20, FXYD5, FHIP2A, BCL3, TMEM38B, DYNLT3, PLCB1, MEIS1, PPP6R3, RFX3, RYBP, CABLES1, IFT57, NT5C2, SLC50A1, GNG11, SBF2, TYW5, NKAIN2, PLAG1, HMGA2, H2BC5, RHOQ, FOS, NTPCR, TRIM22, SLC43A2, CCDC88C, SYPL1, CNOT6L, SMIM3, CTNND1, TRAF3, DPPA4, SPTAN1, ZBED5, AMZ1, OPTN, DNAJB1, BST2, CREBRF, ZBTB21, SIN3A, RELB, SC5D, CYFIP2, EMB, APOL3, LAT2, CD69, SGPL1, CHRM3, ARHGAP25, ZNF154, PBXIP1, HPGD, ZBTB1, ZMAT1, SOCS2, NFATC2, ACY3, C1QTNF4, PRDM8, PIK3R1, LAPTM4B, H2AC8, SKI, SSBP3, CACNB2, ABCG1, PPP4R1, LPAR6, ADA, LPIN1, RNF220, HLF, SVIL, NUP88, CYP1B1, DENND11, GOLPH3, ARRDC3, MIDEAS, ZNF426, CSF3R, ERG, CPLANE1, RIPOR1, GUCY1A1, GALNT7, FAM117A, RNF11, ANKRD13D, HOXB2, ZNF83, NDE1, KDM6B, TPT1, NHERF1, ATP9A, SLCO3A1, ARAP2, MYADM, KLF6, CASP10, AFF3, DDIT3, CREB3L2, LRP5, CRELD2, MDK, CYTH4, RHOH, LATS2, YPEL5, APP, ANKRD28, RALGDS, TSTD1, IFIH1, CD34, PRDX1, YPEL3, TERF2, ZSCAN18, RIMKLB, PIK3C2A, TUBA1A, ZNF506, H1-3, MSRB3, CDS2, SNRK, PRKCB, SORL1, PLAC8, RPS6KA5, ERGIC1, PMEPA1, FAM3C, TFEC, OTUD4, NF1, RBM38, LYRM1, SLC48A1, RBM27, MZB1, CYP1A1, CD47, CCNT1, NOG, TLE3, HCST, GBP4, TRIM8, TAMALIN, SDE2, ODF2L, H4C5, AIF1, GNA15, H2BC8, POU2F2, LDLR, ZNF521, GFOD1, SF1, INPP4B, NECTIN2, PPP1R18, IGF1R, TCF7L2, CBFA2T3, ZNF136, MAFF, SMIM24, BEX1, LST1, USP36, ZBTB20, MLLT6, TCF4, TCP11L2, ST3GAL1, ZBTB25, DDHD1, IRF2BPL, RUNX3, PER1, EVL, IL27RA, RPGR, TMEM263, RASA2, ZNF274, CD37, SEMA6A, CXXC5, SCAI, SPATA13, CMTM3, TFPI, PARP11, BCL11A, GBP2, HOXA9, BRAF, MBOAT7, H2AC6, AKT3, SPRY1, HPCAL1, KLF2

Column: mmc2.xlsx-CD34postop500-Unnamed_1
Genes (439): GNB4, RPS6KA5, JAK3, CYFIP2, SLC48A1, CDS2, ABCG1, LRP5, APP, MLH3, NOTCH1, CALCOCO2, TFEC, INTS6, ARID1B, ERG, LAMP2, ATP8B4, ADNP2, C1QTNF4, SCAI, ATN1, LAPTM4B, RASGEF1B, KLF6, CLK1, ZNF667, SLCO3A1, MYADM, SSBP4, PIM3, CD47, NKAIN2, S1PR4, HOXA9, CERK, RNF125, CMTM3, TPT1, HLF, SYNGR1, CXXC5, DENND11, SCARB2, ZSCAN18, IGF1R, RFX1, MEIS1, SMIM3, CREB5, NOG, ERGIC1, RFLNB, HPCAL1, GOLPH3, PMEPA1, WDR48, PARP14, JUND, BIRC2, TFPI, PLEKHO1, ABHD17B, LTB, CEBPB, FRMD4B, ITM2A, FXYD5, SACS, MSRB3, ARAP2, NUP88, ZMAT1, LYSMD2, SSBP3, TBCC, ZNF805, DNMT3A, RNF220, SGIP1, CRIM1, CSF3R, CSRNP1, MZB1, GKAP1, GBP2, CEP135, RAB37, MAP3K3, AGPAT2, SMIM24, IGF2BP2, PER1, WASHC4, BRF1, MSI2, TIFA, LPAR6, SPATA13, POU2F2, LAT2, PROM1, FHL1, ATOSA, SQLE, SLC43A2, RAB33A, FHIP2A, RNF11, PLAC8, FKBP1A, CABLES1, IDS, ZNF652, PRKCB, STAT1, SORL1, TCF4, ZBTB21, ADA, CREB3L2, ELK3, AMZ1, NFKBID, SNRK, IDI1, CDADC1, SOCS2, SLC38A1, ACAP1, PLCB1, RSBN1L, ARMH1, ODF2L, CD69, TRIO, RELB, HCST, CEP85L, ARHGAP25, ZBTB8A, CCDC88C, LPIN1, CASP4, ARRDC3, GYPC, CARD19, HOXB2, MLLT6, RHOQ, TOX, BCL3, GUCY1A1, QPRT, TAOK3, TYW5, RAB27A, KPNA5, TNRC18, KMT2A, CSK, NRIP1, SPTBN1, ZNF506, CACNB2, FAM117A, TRIM24, ZEB1, MTMR6, GBP4, H2BC21, RBPMS, HOPX, TNFAIP2, NTPCR, KAT6A, TNK2, ZNF3, HEBP2, ETS1, EGFL7, EVL, GRAMD1A, FAM3C, CFAP20, ZNRF1, VAMP5, RELL1, SVIL, BEX2, CTBP2, TSTD1, NBL1, LRBA, PRDX1, CYP1A1, ATXN1, OXR1, TSC22D3, NINJ1, CD48, DUSP10, H4C5, NFKB2, PPP1R18, CRHBP, H2AC6, EGR1, ANTXR2, BRAF, ZBTB25, KLF2, TCF7L2, ZBED5, GABPB1, SDE2, KDM6B, MT-ND2, CYTH4, IRGQ, RBM38, RHOH, YPEL5, MAFF, TRIM22, ZNF83, SNX10, TARBP1, HPGD, MPHOSPH6, DTX3L, RASA2, CD82, GAB2, SBF2, SYPL1, IFIH1, CSPP1, IFT57, OPTN, CAMK1D, ADGRE5, ZFP36L2, CLEC2B, SSBP2, CRELD2, IRF2BPL, CDKN1A, NHERF1, RIPOR1, SLC35E1, TLE3, AGPAT4, B3GNT5, GMFG, RUNX3, SPRY1, MBOAT7, EMB, RIMKLB, DPPA4, ZNF154, TRIM8, NECTIN2, TGFBR2, MIDEAS, ANKRD28, SIN3A, NPDC1, ZNF445, CTNND1, NPR3, TNIP1, TLE4, ST3GAL1, ATG16L2, FAM111A, KLF10, ZNF827, ATP11A, RBM27, NFKB1, ACSF3, BTD, CCM2, PIK3R1, MIDN, ZBTB20, SEMA6A, ABCC1, DDIT3, PRDM8, RYBP, SUN1, APOL3, SPNS3, RALGDS, PPP6R3, IL27RA, TMEM263, PPP2R5C, IRF1, ZNF136, MLLT3, PCNX1, LST1, HIVEP2, NFIC, AIF1, PPP4R1, CCDC171, DIPK1B, USP36, HMGA2, CREBRF, CD52, RFX3, CNOT6L, TERF2, SF1, H2AC8, GRINA, PRXL2C, TRPS1, PRKCH, SELL, ZNF8, TGIF2, GPR174, SLC43A3, TMEM205, CASP10, PHF20, PIK3C2A, TCP11L2, ITM2C, SPTAN1, CCNL1, SOX4, NF1, SREBF2, TTN, CD34, DNAJB1, NFKBIE, RABAC1, PBXIP1, ATP9A, TUBA1A, CBFA2T3, MDK, UTRN, SC5D, FOSB, TMEM38B, TRAF3, SLC1A4, GNG11, STRBP, CCNT1, RPGR, ACY3, DUSP6, LYRM1, NOL4L, PLAG1, ARRDC2, BST2, SGPL1, H2BC8, HES1, ZHX2, AVP, RNF213, SPINK2, CHRM3, NIN, OTUD4, TAMALIN, NDE1, RERE, ZNF521, EIF4A2, JUP, GAPT, MCTP1, DYNLT3, BAALC, LATS2, NT5C2, DDHD1, CD99, CHST11, PARP11, FOS, SULT1C4, ARL14EP, PAWR, VGLL4, TNS3, YPEL3, ZNF426, H2BC5, IFITM2, ZMIZ1, H1-3, KLHL24, LDLR, AKT3, GFOD1, TGFBRAP1, ANKRD13D, TIPARP, CD37, HHEX, PLAAT4, KCNAB2, BEX1, ZBTB1, CD109, GALNT7, IFITM3, NFATC2, AFF3, ADGRG1, CYP1B1, ZNF274, ARHGAP9, MAP4K2, MLF1, INPP4B, SLC50A1, BCL11A, GNA15, TNFRSF1A, CPLANE1, TGFBR1, CD81, SKI

Column: mmc2.xlsx-CD34neg_top50-Table_S4_The_differential_expressed_genes_DEGs_list_for_18LinnegCD34posCD133pos_and_18LinnegCD34negCD133pos_HSCs_related_to_Figure_5_and_Table_3; mmc2.xlsx-CD34neg_top50-Unnamed_1
Genes (48): MPEG1, GPR183, PKIB, CST3, CD40LG, CD36, KCNK6, MICAL2, HAVCR2, SLC40A1, KLF1, G0S2, ADAM19, FGL2, HBD, CPA3, CNRIP1, SLC7A11, THBS1, FAM178B, APOC1, ITGA2B, CXCL16, COXFA4L3, LGALS2, CST7, AKAP12, CSF2RA, CLEC7A, CD93, GPR157, SPTA1, ANK1, GYPB, CEBPD, RGS18, DNASE1L3, GPAT3, SLAMF7, HBB, CPVL, CD226, IDO1, P2RY10, CD86, TFR2, LYZ, GPR65

Column: mmc2.xlsx-CD34neg_top500-Table_S4_The_differential_expressed_genes_DEGs_list_for_18LinnegCD34posCD133pos_and_18LinnegCD34negCD133pos_HSCs_related_to_Figure_5_and_Table_3; mmc2.xlsx-CD34neg_top500-Unnamed_1
Genes (483): MYH10, PFKFB3, DUSP23, FOXN2, TNFAIP8, VEGFB, DUSP4, CAMK2D, CD38, REXO2, FHL2, CENPF, COX8A, MED25, PDE4A, GRAMD2B, LXN, CALCRL, CTNNBL1, ZDHHC2, ANK1, AKAP12, NABP1, UROS, NIBAN1, HMGCL, WDFY4, CD74, SNX5, CPPED1, ENTPD1, HMGB2, MCM4, STXBP2, SLC5A3, ITGA2B, MTHFR, IL10RA, ZBTB16, NAAA, ATP6V0A1, MYO9B, HOMER2, GLRX5, CLEC9A, PTTG1, PTPN6, HLTF, NAA38, PCCB, GRPEL1, CSF2RB, PKM, SLC25A6, SNX8, FLNA, TET2, CD84, BMP2K, CACYBP, PIK3CB, YIF1B, NR4A3, HBD, TGFB1, LMNB1, JARID2, PFN1, NOPCHAP1, ATOSB, SLA, ABCC4, ADISSP, ZFP36L1, ZMIZ2, BASP1, TAL1, FTH1, RGS18, RAB31, JPT1, NFIL3, FAM171A1, GCNT1, IRF8, RABL6, SYNGR2, PIK3R5, KIF20B, ARF6, GAB3, DBNL, STXBP5, GUSB, RAB11FIP1, DAPP1, ATP1A1, SSX2IP, MBP, IMP3, ACTB, TCTN3, P2RY14, UGCG, NET1, B3GNT2, PBX1, ARL4C, STAT5A, ACSL4, HTT, GRB2, HLA-DRA, ATP6V0A2, GCSAML, CD55, APOBR, CALR, PRKAR2B, ZNF516, CD226, GPX1, TFRC, MXD1, CHP1, AMMECR1, SLC40A1, C1orf54, ACTN1, CHAF1A, CTNNAL1, IL1RAP, SEMA4C, PDZD8, HILPDA, GPR160, OSTF1, PLBD2, PPP1R14B, PAK1IP1, PRDX2, MPC2, PLEC, IRF2, PHACTR2, TIMP1, PDE4DIP, ARHGAP30, DNASE1L3, ESYT1, HLA-DPB1, PDIA6, SLC44A1, HLA-DQB2, FCER1G, CLEC11A, ATP1B3, MTSS1, MPIG6B, TPST2, PLOD2, ALCAM, SARS1, PLIN2, STAM, HNRNPLL, EGLN3, PPT1, FGL2, LRP10, RUVBL1, PABPC4, SPI1, WARS1, P2RY10, TMEM97, ACOT9, C1QBP, EIF2AK1, LIMA1, ADI1, PSAP, SLC25A37, DECR1, MPP1, PALM2AKAP2, RNF130, NME1, CST7, S100A4, CD36, PCNA, YBX1, SLAMF7, LRRFIP2, CBX6, TNFSF13B, RGS10, CCR7, GPR183, CAT, HDDC2, RAP2B, PSTPIP2, FABP5, SNRNP25, GRN, BCL2L11, INSIG1, SPECC1, SLC39A4, SAMHD1, ANO6, CCT5, ST8SIA4, NUDT19, CENPU, PPIF, HLA-DQB1, VOPP1, CTSZ, CXCL16, PHLDA1, EREG, CTDSPL, EMID1, SLC2A1, CCDC112, MICU1, MYC, MBOAT2, EMILIN2, AP2S1, PLEK, GK, TTL, DCTN1, GLIPR2, TMSB4X, RNPEPL1, FBXO7, NFIA, APOBEC3C, FECH, NOTCH2, ACER3, ACAA2, APOC1, GNG5, SAT1, PDIA3, MRPL40, EIF3A, TESC, DTYMK, IFT20, ARHGAP21, LYZ, EDEM1, SMS, PCLAF, PHF6, NHP2, MYD88, ZMYND8, STON2, GPAT3, STAT5B, PHACTR4, FUCA1, PELI1, ARHGEF12, EBAG9, EIF4EBP1, PTPN22, HAVCR2, MYL12A, MOB1B, MRE11, NT5C, DENND10, NT5M, GPR157, KCNK6, HPS1, HLA-DQA1, STK4, FAM178B, DHTKD1, CDV3, BID, ODC1, TPI1, THBS1, LYAR, TPM1, TMEM141, TIMM8B, IRAG2, MCM5, SULF2, SHTN1, TNIP2, H2AZ1, EBNA1BP2, PNMA1, PDK3, PPP1R14A, MICAL2, MYO1F, ELOVL1, CITED2, MARCKSL1, SERPINB9, LCP1, SYNJ2, REEP5, S100A10, MINPP1, OGFRL1, VPS50, HLA-DRB1, CD40LG, IDO1, CPA3, SIPA1L1, NBEAL2, RBM47, PLXDC2, TRMT6, G0S2, SLC7A11, IL6R, CFL1, TRIM58, CHLSN, PDLIM1, HLA-DPA1, BLVRB, GARRE1, MYB, GMPR, UPF2, NEDD4L, ZNF106, C1orf162, IL1B, CHPT1, METRNL, TPSB2, MLEC, ZNF385A, S100A6, HLA-DRB5, KATNA1, RFK, PTPRE, TFDP1, APOL1, ATG3, INPP5F, SPCS1, DENND1B, WDR1, OXSR1, TMSB10, GPR65, SRGN, PPA1, TRIM25, HLA-DQA2, FLII, GYPB, CAPN2, ITGAX, CENPH, FXN, MRPS34, MCM3, TYMP, MED12L, ASAP1, HBB, TLN1, GATA2, DCTPP1, RSU1, LMO2, EHBP1L1, IL18R1, ACSM3, COXFA4L3, DHRS3, CD83, CNRIP1, CST3, PHTF1, HACD1, GADD45A, MRPS26, CD93, TSPAN33, PEPD, SERPINB1, HMGN5, SLC12A6, AP1B1, MCUR1, LAP3, MAP7, TGIF1, CTTNBP2NL, ADAM19, ISG20, KLF1, MTHFD2, CPNE3, PAM, AP1S2, SSRP1, PKIB, FERMT3, CPOX, CD86, IQSEC1, VASP, TADA3, PDLIM7, COTL1, SERPINE2, GPRIN3, CEBPD, PREX1, UCP2, MPEG1, CCDC69, ITGB1, UROD, CPVL, APOL2, PKIG, CXCL3, CLEC7A, CSF2RA, SH3BGRL3, LGALS1, TFR2, UBE2F, CD9, ARPC4, MPP7, TMEM87B, SPTA1, RAPGEF1, ANXA1, VCL, ID2, PITPNC1, CCDC71L, OGDH, LSP1, LGMN, HLA-DMB, ANXA2, RYR3, TMEM14C, HLA-DMA, DAAM1, RASSF5, ABHD12, CRACD, DAD1, CKB, STX18, RALB, TXN, DIPK2A, CASP3, INPP4A, SEMA6B, LGALS2, APMAP, CNPPD1

Column: mmc3.xlsx-cluster-2-Table_S3_The_top_50_genes_in_cluster_2_and_5_for_18LinnegCD34posCD133pos_and_cluster_3_and_8_for_18LinnegCD34negCD133pos_HSCs_related_to_Figure_4
Genes (42): AIF1, GNG11, RPS3, MZB1, RERE, GYPC, CD34, NRIP1, TPT1, BAALC, HOPX, PLCB1, MSI2, SPINK2, PLAC8, FAM117A, EGFL7, RPS14, C1QTNF4, TCF4, AVP, RBPMS, HTR1F, RPL31, ZFP36L2, IFITM3, CD99, CRHBP, GBP4, CD52, SMIM24, ID1, SPTBN1, PROM1, ETS2, RPS4X, ITM2C, HINT1, RPL13A, ERG, BEX2, LTB

Column: mmc3.xlsx-cluster-2-Unnamed_1
Genes (43): ZFP36L2, SPINK2, GNG11, NRIP1, PLCB1, PLAC8, LTB, RPS3, MSI2, CD99, MZB1, RBPMS, HTR1F, ETS2, BAALC, IFITM3, RPS14, C1QTNF4, RPL13A, FAM117A, CD34, HOPX, CRHBP, PROM1, MT-CO3, BEX2, ERG, RPS4X, SMIM24, MT-ND2, ITM2C, SPTBN1, TPT1, CD52, AIF1, TCF4, EGFL7, RPL31, GYPC, AVP, RERE, GBP4, HINT1

Column: mmc3.xlsx-cluster-5-Table_S3_The_top_50_genes_in_cluster_2_and_5_for_18LinnegCD34posCD133pos_and_cluster_3_and_8_for_18LinnegCD34negCD133pos_HSCs_related_to_Figure_4
Genes (42): BAALC, FOSB, JUN, BEX2, ANKRD28, AVP, NPR3, RNF125, CRHBP, NFKBIA, TCF7L2, SRSF5, ARL5B, MAFF, MSI2, RBM39, C1QTNF4, JUND, CCNL1, SSBP2, RELL1, EIF4A2, ID1, TRA2B, RSRC2, TIPARP, SPINK2, ARID4B, YPEL5, KLF10, MZB1, CD52, MYADM, GNG11, NFE2L2, CD34, PLAC8, HOPX, SMIM24, CFAP20, MEIS1, CYP1B1

Column: mmc3.xlsx-cluster-5-Unnamed_1
Genes (42): GNG11, RNF125, ARL5B, CFAP20, TRA2B, TIPARP, NPR3, MT-CO3, JUND, BEX2, CRHBP, AVP, SSBP2, RELL1, ARID4B, EIF4A2, BAALC, NFE2L2, ANKRD28, CD34, KLF10, SPINK2, MYADM, MAFF, CD52, SMIM24, NFKBIA, PLAC8, MZB1, RSRC2, RBM39, SRSF5, YPEL5, MSI2, CCNL1, JUN, C1QTNF4, TCF7L2, FOSB, CYP1B1, MEIS1, HOPX

Column: mmc3.xlsx-cluster-3-Table_S3_The_top_50_genes_in_cluster_2_and_5_for_18LinnegCD34posCD133pos_and_cluster_3_and_8_for_18LinnegCD34negCD133pos_HSCs_related_to_Figure_4
Genes (49): LMO2, ETS2, SPTA1, PRKACB, B3GNT2, HTR1F, CTDSPL, GATA2, PHACTR2, SMIM24, MICAL2, LDHB, GCSAML, ABCC4, IL1B, ANP32B, PRSS57, PLOD2, RPS3, RPS6, TPM1, PSTPIP2, RPS4X, THBS1, ZBTB16, SERPINB1, PBX1, PRKAR2B, DAD1, SLC40A1, PKIG, RGS18, S100A4, RPL7A, NAA38, ID1, MED12L, TAL1, STXBP5, NET1, CPA3, SLC44A1, MEIS1, SLA, PDLIM1, MINPP1, ITGA2B, NPM1, RNF130

Column: mmc3.xlsx-cluster-3-Unnamed_1
Genes (48): CPA3, RNF130, ANP32B, PRKAR2B, SPTA1, RPS3, S100A4, PKIG, CTDSPL, DAD1, MINPP1, ABCC4, PSTPIP2, PBX1, ITGA2B, THBS1, SERPINB1, NET1, PRKACB, SLA, NAA38, RPL7A, LMO2, MED12L, PRSS57, ETS2, TPM1, TAL1, NPM1, SLC44A1, HTR1F, GATA2, SLC40A1, RPS6, ZBTB16, PDLIM1, RGS18, GCSAML, IL1B, LDHB, MEIS1, PHACTR2, B3GNT2, PLOD2, STXBP5, MICAL2, SMIM24, RPS4X

Column: mmc3.xlsx-cluster-8-Table_S3_The_top_50_genes_in_cluster_2_and_5_for_18LinnegCD34posCD133pos_and_cluster_3_and_8_for_18LinnegCD34negCD133pos_HSCs_related_to_Figure_4
Genes (48): NAA38, BLVRB, TMEM14B, DNPH1, TFR2, NET1, PNMT, S100A4, ACSM3, RPL37A, ALDH1A1, KLF1, RPS3, HTR1F, STMN1, CNRIP1, REXO2, PPP1R14A, PRDX2, PRSS57, PDZD8, HBD, APOC1, ID1, TMEM14C, MAP7, SLA, C1QBP, ANK1, LMO2, ITGA2B, CAT, CYTL1, NFIA, SLC39A8, NPM1, IL1B, RNF130, RPS6, SPTA1, MPC2, SLC40A1, MINPP1, UROD, PRKAR2B, PKIG, RPS4X, ZBTB16

Column: mmc3.xlsx-cluster-8-Unnamed_1
Genes (47): APOC1, PRKAR2B, RNF130, RPS4X, PDZD8, MAP7, BLVRB, RPS6, STMN1, ZBTB16, KLF1, ALDH1A1, CNRIP1, CYTL1, TMEM14C, TFR2, UROD, SLC39A8, HTR1F, MPC2, NET1, LMO2, PNMT, RPL37A, MINPP1, PRDX2, ITGA2B, SPTA1, NPM1, HBD, PRSS57, IL1B, PPP1R14A, TMEM14B, PKIG, SLC40A1, NFIA, REXO2, CAT, ACSM3, SLA, DNPH1, NAA38, RPS3, ANK1, S100A4, C1QBP
